Paper: PMC5424270
Gene lists read by software from the paper's tables and supplementary files (Rummagene). Names were converted to human gene symbols, whatever the organism studied; row order is not kept.

Column: molce-40-4-243.nxml--Protein
Caption: mammalian systems revealed the existence of three main TZ modules, MKS, NPHP and CEP290 (**Table 1**)  TZ proteins – associated diseases and loss of function phenotypes in vertebrate systemsMKS1B9D1B9D2TCTN1TCTN2TCTN3CC2D2ATMEM17TMEM67TMEM107TMEM216TMEM231TMEM237NPHP1NPHP4CEP290NPHP5RPGRIP1LRPGRIP1RPGRLCA5AHI1CEP162TMEM138JBTS17TMEM80
Genes (26): AHI1, B9D1, B9D2, CC2D2A, CEP162, CEP290, CPLANE1, IQCB1, LCA5, MKS1, NPHP1, NPHP4, RPGR, RPGRIP1, RPGRIP1L, TCTN1, TCTN2, TCTN3, TMEM107, TMEM138, TMEM17, TMEM216, TMEM231, TMEM237, TMEM67, TMEM80
